Paper: PMC7046098
Gene lists read by software from the paper's tables and supplementary files (Rummagene). Names were converted to human gene symbols, whatever the organism studied; row order is not kept.

Column: v1.xml-Table_1-Gene
Genes (7): C11orf65 MSH5 NCR3 PRSS16 PSRC1 SPINT1 VARS1
